Source: Rummagene, which extracts columns of genes from supplementary tables. Genes are given as human symbols even where the study used another organism, and not in the table's order.

Genes (5): HMGCR, LDHA, MCTS1, FASN, ACLY
Column: cdr-4-143.nxml--Metabolic_Target
Caption: are now investigating TVB-2640 in several solid tumor types (NCT03032484, NCT03179904, NCT02980029 and NCT03808558) **[Table 1]**  Promising metabolic drugs currently explored for the treatment of CRPC in combination with ADT, AR signaling inhibitors, or chemotherapyFASNHMGCRACLYCPT-13-KAT*MCT-1LDHA

Paper: PMC9019185
